Paper: PMC4969907
Source: Rummagene, which extracts columns of genes from supplementary tables. Genes are given as human symbols even where the study used another organism, and not in the table's order.

Column: 18_2016_Article_2279.nxml--APC_C_subunits
Caption: The APC/C is composed of **1**  Human APC/C subunits and co-activatorsANAPC1ANAPC2CDC27ANAPC4ANAPC5CDC16ANAPC7CDC23ANAPC10ANAPC11CDC26ANAPC13ANAPC15ANAPC16
Genes (11): APC2 ANAPC16 CDC23 ANAPC10 ANAPC15 ANAPC5 CDC27 ANAPC11 ANAPC13 CDC16 CDC26
